Gene lists read by software from the paper's tables and supplementary files (Rummagene). Names were converted to human gene symbols, whatever the organism studied; row order is not kept.

Genes (5): ICOS IL6 NFKBID NFKBIZ REL
Column: 41467_2019_12704_MOESM4_ESM.xlsx-Sup_Fig3c-Transcripts_of_posttranscriptionally_regulated_targets_relative_RNA_expression
Caption: Source Data

Paper: PMC6803705
